Paper: PMC12542073 (part 1 of 3)
Source: Rummagene, which extracts columns of genes from supplementary tables. Genes are given as human symbols even where the study used another organism, and not in the table's order.

Column: 40959_2025_387_MOESM1_ESM.xlsx-Brain-genes_brain
Genes (2099): A2M, AADAT, AAGAB, AAK1, ABCA1, ABCA12, ABCC5, ABCE1, ABCF2, ABHD12B, ABHD2, ABL2, ACAT2, ACBD3, ACLY, ACOT7, ACOT9, ACOX2, ACSL1, ACTA2, ACTB, ACTG1, ACTG2, ACTN1, ACTN4, ACTR1A, ACTR2, ACTR3, ACTR6, ACVR1, ADAM12, ADAM19, ADAM28, ADAM32, ADAM9, ADAMTS1, ADAMTS5, ADARB1, ADAT1, ADGRG1, ADGRL3, ADM, ADSL, ADTRP, AEN, AFF4, AFP, AGPAT5, AGPS, AHNAK, AHNAK2, AHR, AIF1L, AIG1, AIMP1, AJUBA, AK6, AKAP12, AKAP6, AKIRIN1, AKR1B1, AKT3, ALCAM, ALDH1B1, ALKAL1, ALOX5AP, ALPK1, ALPK2, ALS2, AMD1, AMMECR1, AMMECR1L, AMOTL1, AMOTL2, AMTN, ANAPC7, ANG, ANGPTL4, ANKRD1, ANKRD13A, ANKRD13C, ANKRD33B, ANKRD45, ANLN, ANO4, ANO6, ANTXR2, ANXA1, ANXA13, ANXA2, ANXA3, ANXA5, AOAH, AOPEP, AOX1, AP1M2, AP1S2, AP1S3, AP2B1, AP2M1, AP3M1, AP3S1, APBA1, APC, APEX1, APOBEC3B, APOL4, APOOL, APTX, ARAP2, AREL1, ARF6, ARHGAP10, ARHGAP26, ARHGAP29, ARHGDIB, ARHGEF12, ARHGEF3, ARHGEF40, ARID5B, ARL14, ARL15, ARL4A, ARL5B, ARL8B, ARMC9, ARNT2, ARPC2, ARPC3, ARPC4, ARPC5, ARRDC3, ARSJ, ASAP1, ASB15, ASCC3, ASPN, ATCAY, ATF3, ATG4A, ATIC, ATL3, ATOSA, ATP13A3, ATP2B1, ATP5MK, ATP6V0A2, ATP6V0A4, ATP6V0D2, ATP6V1B2, ATP6V1C1, ATP6V1D, ATP6V1G1, ATP7A, ATP8B1, ATP9A, ATXN1, ATXN3, AXL, AZIN1, B3GALT2, B4GALT5, B4GALT6, BAALC, BABAM2, BACH1, BACH2, BAG4, BAG5, BAZ1A, BBOX1, BCAR3, BCL11A, BCL6, BCO1, BEND4, BFAR, BFSP1, BGN, BHLHE40, BHLHE41, BICD2, BIRC3, BLACAT1, BLID, BLM, BLOC1S2, BLOC1S6, BMAL2, BMP5, BMS1, BNC2, BNIP3L, BOLA3, BPGM, BPNT2, BRIP1, BTBD1, BTBD10, BTF3L4, BTG2, BTG3, BTLA, BUD23, BZW1, C11orf91, C14orf119, C14orf132, C1orf198, C2CD3, C2CD4A, C3orf52, C5orf46, C6orf141, C9, C9orf85, CA12, CAB39, CABYR, CADM2, CADPS, CALB1, CALB2, CALCB, CALD1, CALM2, CALU, CAMK2N1, CAMKK2, CANX, CAP1, CAP2, CAPN2, CAPZA1, CAPZB, CARNMT1, CARS1, CASP3, CASP8, CAV1, CAV2, CAVIN1, CBX1, CCAR1, CCDC102B, CCDC149, CCDC50, CCDC6, CCDC80, CCDC85C, CCDC90B, CCKAR, CCL2, CCL20, CCL7, CCN1, CCN2, CCNE2, CCNG2, CCNH, CCNI, CCNL1, CCSAP, CCT2, CCT5, CCT6A, CCT7, CCT8, CD24, CD274, CD44, CD46, CD47, CD55, CD59, CD68, CD83, CDC123, CDC27, CDC42, CDC42EP3, CDC50A, CDC5L, CDC6, CDC7, CDCP1, CDH10, CDH11, CDH13, CDH18, CDH2, CDH6, CDK17, CDK19, CDK2, CDK2AP1, CDK7, CDKN1A, CDKN2B, CDKN3, CDR2L, CDYL, CEBPZOS, CELF3, CENPI, CENPK, CENPN, CENPU, CEP15, CEP55, CFB, CFI, CFL1, CGRRF1, CHAC2, CHAF1B, CHD1, CHD1L, CHEK1, CHMP1B, CHN1, CHODL, CHST3, CHST7, CHSY3, CIAPIN1, CKAP4, CLCF1, CLDN1, CLDN4, CLDN6, CLDND1, CLEC19A, CLEC2B, CLIC4, CLIP4, CLK1, CLK4, CLPTM1L, CLTCL1, CMC2, CMKLR1, CMSS1, CNDP2, CNEP1R1, CNGA3, CNIH1, CNIH4, CNKSR3, CNN2, CNR1, CNTN2, CNTNAP2, COG3, COL11A1, COL17A1, COL1A1, COL25A1, COL26A1, COL3A1, COL4A1, COL4A2, COL4A6, COL5A1, COL5A2, COL8A1, COPG2, COPS2, COPS4, COPS5, COPS6, COQ10B, CORO1C, CORO2A, CORO2B, COTL1, COX15, CPA4, CPEB2, CPEB4, CPPED1, CPSF2, CPSF3, CRABP2, CRACD, CREB3, CREB3L1, CREB5, CREM, CRIM1, CRISPLD1, CRLF1, CRY1, CSGALNACT2, CSNK1A1, CSNK2A1, CSRNP1, CSRP1, CST6, CSTF3, CTH, CTHRC1, CTNNA1, CTNNB1, CTPS1, CTSS, CTSV, CTTN, CTTNBP2NL, CUL2, CWC27, CWF19L1, CXCL12, CXCL14, CXCL6, CXCL8, CXXC5, CYLD, CYP1B1, CYP51A1, DAB2, DACT1, DAPP1, DBNDD1, DCAF1, DCAF12, DCAF13, DCAF4L1, DCBLD2, DCHS2, DCLK1, DCP1A, DCPH1, DCTPP1, DCUN1D3, DCX, DDAH1, DDIAS, DDIT4, DDIT4L, DDR1, DDX21, DDX47, DDX52, DENND2B, DEPDC1B, DERL2, DFFA, DGKA, DGKI, DHCR24, DHX15, DHX29, DHX8, DIO2, DIP2B, DIPK1A, DIRAS3, DIS3, DKC1, DKK1, DKK2, DLC1, DLG1, DLG5, DMRTA1, DNAJA1, DNAJB1, DNAJC25, DNAJC6, DNAJC8, DNTTIP2, DOCK1, DOCK2, DOP1B, DPM1, DPP3, DPYD, DPYSL2, DPYSL3, DRAM1, DSC2, DSEL, DSP, DST, DSTN, DSTYK, DTL, DUSP1, DUSP10, DUSP11, DUSP3, DUSP4, DUSP5, DUSP6, DYNC1I2, DYNLT1, DYNLT3, DYRK1A, E2F3, E2F7, EBLN2, EBNA1BP2, ECD, ECSCR, EDARADD, EDEM2, EDIL3, EDN1, EDN2, EDNRA, EEF1E1, EFCAB5, EFEMP1, EFNA1, EFNB2, EGR1, EGR3, EHBP1, EHD1, EHD4, EHF, EIF1AX, EIF2B3, EIF2S1, EIF3I, EIF3J, EIF4E2, EIF4EBP2, EIF4G1, EIF4G2, EIF6, ELF1, ELK3, ELL2, ELMO1, ELOC, ELOVL1, ELOVL5, ELP3, EMC1, EMC7, EMG1, EML1, EMP1, ENAH, ENC1, ENO1, ENO2, ENTPD7, ENTREP1, EOGT, EPB41L2, EPCAM, EPHA2, EPHA7, EPHB2, EPPK1, EPS8, ERBB3, ERBIN, ERCC8, ERGIC1, ERGIC2, ERI1, ERO1A, ERRFI1, ESYT1, ETF1, ETS1, ETS2, ETV1, ETV3, ETV4, ETV5, ETV6, EVA1A, EXO1, EXOSC2, EXOSC9, EXT1, F11R, F2R, F2RL1, F2RL2, F3, FAH, FAM110C, FAM111B, FAM114A1, FAM177A1, FAM219A, FAM221A, FAM91A1, FANCC, FANCI, FARP1, FARSB, FAS, FASTKD2, FAT3, FBLIM1, FBLN2, FBLN5, FBN2, FBXL2, FBXO32, FBXO38, FCF1, FDCSP, FDPS, FEM1C, FEN1, FERMT2, FERRY3, FEZ2, FGF1, FGF5, FGFBP3, FGFR1, FGGY, FHIP2A, FHL1, FHL2, FILIP1L, FJX1, FKBP3, FLAD1, FLNA, FLNB, FLOT1, FLRT2, FLT1, FLVCR1, FMN2, FMNL2, FMNL3, FN1, FNBP1L, FNDC3A, FNDC3B, FOS, FOSL2, FOXC1, FOXJ3, FOXO1, FOXP1, FRG1, FRMD6, FRYL, FSD2, FST, FSTL1, FSTL5, FTSJ3, FURIN, FYTTD1, FZD6, FZD8, G3BP2, GABRA1, GABRA2, GABRA5, GABRB2, GABRB3, GABRG1, GABRG2, GAD1, GADD45A, GADD45B, GALNT13, GALNT17, GALNT7, GAP43, GARIN1B, GARRE1, GART, GASK1B, GATC, GBA1, GBE1, GBP1, GBP3, GCH1, GCNT1, GCNT3, GCSAM, GDF15, GEM, GFM2, GFOD2, GFRA1, GFUS, GGCT, GGCX, GINS1, GINS2, GINS4, GJA1, GJC1, GLI2, GLIPR1, GLIPR2, GLIS3, GLMP, GLRX, GLRX3, GLS, GMFB, GMNC, GNAI2, GNAQ, GNB1, GNG12, GNG5, GNL2, GNL3, GNL3L, GNPNAT1, GNPTAB, GOLT1B, GPAM, GPATCH4, GPCPD1, GPN1, GPNMB, GPR137B, GPR161, GPR176, GPR37, GPR63, GPR87, GPRC5A, GPX8, GREM1, GRIA1, GRIK4, GRPEL1, GRPR, GSDME, GSPT1, GSS, GSTA1, GTF2A2, GTF2E1, GTF2E2, GTF2F2, GTF2H1, GTF2H2C, GTF2H3, GTF3C4, GTF3C6, GTPBP4, GUCY1A1, H2AZ1, H2AZ2, HACD1, HAPSTR1, HARS1, HAS2, HAUS2, HBEGF, HBS1L, HCN1, HDAC2, HDAC7, HDAC9, HDX, HEATR1, HEATR5A, HECW2, HELLS, HELZ, HEPH, HERC3, HES1, HGF, HIF1A, HIGD1A, HIKESHI, HIPK2, HIVEP1, HIVEP2, HIVEP3, HJURP, HK1, HK2, HKDC1, HMGA1, HMGA2, HMGB3, HMGCR, HMGCS1, HMOX1, HNRNPA3, HNRNPAB, HNRNPH3, HNRNPM, HPCAL4, HPRT1, HPS5, HS3ST3A1, HS3ST3B1, HSD17B2, HSD17B3, HSPA12A, HSPA13, HTR2A, HUS1, IARS1, IBTK, ICAM1, ICE2, IDI1, IDI2, IDS, IER3, IER5, IFI16, IFITM1, IFITM2, IFNAR1, IFRD1, IFT57, IGF2BP1, IGF2BP3, IGFBP3, IGSF9B, IKBIP, IL11, IL12RB2, IL13RA1, IL17RD, IL18, IL1A, IL1RAP, IL1RAPL1, IL22, IL32, IL4R, ILF2, INA, INHBA, INPP5A, INPP5D, INPP5F, INSIG2, INSYN2B, INTS12, INTS13, IPO5, IPO7, IQGAP1, IRF1, IRF2BP2, IRF2BPL, IRF9, IRGQ, IRS1, ITGA2, ITGA3, ITGA5, ITGAE, ITGAV, ITGB1, ITGB3, ITGB6, ITK, ITPR2, ITPR3, ITSN1, IVNS1ABP, JADE1, JAG1, JAKMIP2, JKAMP, JMJD1C, JOSD1, JPT1, JUN, KANK2, KARS1, KBTBD11, KBTBD2, KBTBD8, KCMF1, KCNA3, KCND2, KCNH8, KCNJ15, KCNN4, KCNQ5, KCTD11, KCTD3, KCTD4, KDELR3, KDM3A, KDM5B, KDM7A, KHDRBS3, KIAA1217, KIF13A, KIF1B, KIF3C, KIF5C, KIRREL1, KL, KLF10, KLF3, KLF5, KLF6, KLF7, KLHDC10, KLHDC8A, KLHL1, KLHL14, KLHL20, KLHL4, KLHL5, KNOP1, KPNA2, KPNA4, KRAS, KRT18, KRT7, KRT8, KRT80, L3HYPDH, LACTB, LAMA3, LAMC1, LAMC2, LAPTM4B, LARP1B, LARS1, LASP1, LATS2, LAYN, LBR, LCTL, LDLR, LDLRAD4, LEMD1, LEMD3, LETM2, LGALS3, LGI1, LGR4, LHFPL3, LIF, LIMA1, LIMK2, LIN7C, LIPG, LITAF, LLPH, LMCD1, LMNA, LMO1, LMO7, LMOD1, LNX1, LNX2, LOX, LOXL1, LOXL2, LPP, LRATD1, LRATD2, LRCH2, LRCH3, LRRC15, LRRC2, LRRC20, LRRC59, LRRC8A, LRRC8B, LRRC8C, LRRC8E, LRRFIP1, LRRFIP2, LRRN1, LSAMP, LSM1, LSM14A, LSMEM1, LTBP2, LTV1, LUZP1, LZTS1, MACF1, MACROH2A1, MAFF, MAGOHB, MAK16, MAMDC2, MAML2, MAMLD1, MAN2A1, MAP1B, MAP1LC3C, MAP2, MAP2K4, MAP3K7, MAP3K7CL, MAP4K4, MAP4K5, MAP7D1, MAP7D3, MAPK1IP1L, MAPK6, MAPRE1, MARCKS, MARCKSL1, MARVELD2, MATN3, MB21D2, MBD2, MBIP, MBNL1, MBNL2, MBP, MBTPS2, MCL1, MCM10, MCMBP, MCUB, MDM2, ME2, MED18, MED21, MEI4, MELK, MEST, MET, METTL1, METTL5, MEX3A, MEX3C, MFAP4, MFAP5, MFGE8, MFHAS1, MGST1, MICU3, MID1, MIDEAS, MIMS1, MINAR1, MINDY2, MITD1, MLLT11, MMADHC, MME, MMP1, MMP10, MMP24, MMP7, MNAT1, MORF4L2, MPHOSPH6, MPP4, MRAS, MRPL1, MRPL13, MRPL24, MRPL30, MRPL32, MRPL39, MRPL42, MRPL50, MRPL51, MRPS10, MRPS23, MRTFA, MRTO4, MSANTD3, MSH3, MSL2, MSMO1, MSN, MSRB3, MTAP, MTCH2, MTCL1, MTHFD1, MTHFD1L, MTMR3, MTMR7, MTMR9, MTREX, MXD1, MYADM, MYC, MYCN, MYH9, MYL10, MYL12A, MYL12B, MYL6, MYLK, MYO1E, MYO3B, MYO5B, MYOF, MYOM1, MYPN, NABP1, NAMPT, NAV1, NCALD, NCAM1, NCBP2, NCEH1, NCOA3, NCOA7, NCS1, NDFIP2, NDRG1, NDUFA12, NDUFAF2, NDUFS5, NEBL, NECTIN2, NEDD1, NEDD4, NEDD9, NEK6, NELL1, NES, NFASC, NFIB, NFIL3, NFKBIZ, NFX1, NFYB, NHP2, NID1, NIFK, NIN, NINJ2, NIP7, NIPAL2, NIPSNAP3A, NIPSNAP3B, NKRF, NKX3-1, NLK, NLN, NME1, NME7, NMT2, NOA1, NOC3L, NOL10, NOL11, NOL4, NOL6, NOLC1, NOMO1, NOP16, NOP2, NOP56, NOP58, NOTCH3, NOX4, NPC1, NPHP3, NPPB, NPTXR, NPVF, NR2C2AP, NR5A2, NRAS, NRCAM, NRG1, NRIP1, NRIP3, NRP1, NRP2, NSA2, NSD3, NSDHL, NT5DC3, NT5E, NTF3, NTM, NTMT1, NTN1, NTRK3, NUAK1, NUAK2, NUB1, NUDCD1, NUDT10, NUDT15, NUDT9, NUP107, NUP153, NUP58, NUP85, NUP88, NUP93, NUTF2, NWD2, NXPE3, OBI1, OCIAD2, ODAM, ODAPH, OGA, OGFRL1, OLA1, OLFML2A, OLFML3, ONECUT2, OPRK1, OPTN, OR51E2, ORAI2, ORC1, ORMDL2, OSBP, OSBPL10, OSER1, OSMR, OSTC, OTUD3, OTUD6B, OTUD7B, OXCT1, OXSR1, OXTR, P3H2, P4HA2, PA2G4, PABIR2, PABPC5, PACC1, PAFAH1B2, PAICS, PAK1IP1, PAK2, PALLD, PALM2AKAP2, PAM, PANK1, PANX1, PAPSS1, PARD3, PARD6G, PARP1, PARP4, PARPBP, PARVA, PAWR, PCBP1, PCDH11Y, PCDH19, PCDH7, PCGF5, PCLAF, PCNX2, PCSK1, PCSK5, PCSK7, PCYT1A, PDCD10, PDCD11, PDCL3, PDE10A, PDE1A, PDE4B, PDE5A, PDGFB, PDGFC, PDIA6, PDK1, PDK3, PDLIM1, PDLIM3, PDLIM5, PDLIM7, PDP1, PDXK, PDZD8, PEG10, PELI1, PELI2, PER2, PFDN1, PFDN4, PFKFB3, PFKFB4, PFN1, PGD, PGK1, PGM2L1, PGRMC2, PHACTR4, PHF20, PHLDA1, PHLDA3, PHLDB2, PICALM, PIK3CD, PIK3R3, PIM1, PIP4K2A, PIP5K1A, PIPOX, PITPNB, PLA2R1, PLAA, PLAU, PLAUR, PLCD4, PLEKHA1, PLEKHA8, PLEKHG1, PLIN3, PLK2, PLPP5, PLS1, PLS3, PLXNA4, PLXND1, PMAIP1, PMCH, PMEPA1, PNO1, PNP, PNPT1, PODXL, POLB, POLR1B, POLR1F, POLR1G, POLR2B, POLR2F, POLR2H, POLR3C, POMP, POP5, POSTN, POU2F3, PPA1, PPFIA2, PPFIBP1, PPHLN1, PPIA, PPIB, PPIL1, PPIL4, PPM1D, PPME1, PPP1R11, PPP1R12A, PPP1R14C, PPP1R3B, PPP1R3C, PPP2CA, PPP2CB, PPP2R1B, PPP2R2A, PPP3CA, PPP4R1, PPP4R2, PRDM1, PRDX6, PRICKLE2, PRKAA1, PRKAA2, PRKAB2, PRKACB, PRKCB, PRKCI, PROCR, PRORP, PRPF38B, PRPS2, PRRG3, PRSS12, PRSS23, PSG1, PSMA4, PSMA6, PSMA7, PSMB1, PSMB2, PSMB3, PSMB4, PSMB6, PSMC5, PSMC6, PSMD1, PSMD10, PSMD12, PSMD14, PSMD2, PSME2, PSME3, PSTPIP2, PTAFR, PTBP2, PTCHD4, PTGES, PTGFRN, PTHLH, PTK2, PTK7, PTN, PTP4A1, PTP4A2, PTPN12, PTPN14, PTPRO, PTPRZ1, PTRH2, PTS, PTTG1, PTTG1IP, PTX3, PUM3, PUS7, PVR, PXN, PYGL, PYGO1, RAB11FIP5, RAB12, RAB15, RAB21, RAB22A, RAB30, RAB31, RAB32, RAB3C, RAB3GAP1, RAB8B, RAB9A, RABEPK, RABGGTB, RAC1, RAD18, RAD23B, RAE1, RAI14, RALA, RALB, RALYL, RAN, RANBP9, RAP1B, RAP2B, RAP2C, RAPGEF6, RARB, RARS1, RASA2, RASGEF1B, RASSF1, RASSF3, RASSF9, RBBP4, RBBP8, RBBP9, RBFOX1, RBFOX2, RBIS, RBM24, RBM27, RBM34, RBM7, RBM8A, RBMS1, RBMS2, RBP1, RBPJ, RBPMS, RCAN1, RCC2, RCOR1, RDH10, RECQL, REST, REXO2, RFK, RFLNB, RFTN1, RFWD3, RFX7, RGL1, RGMB, RGS2, RGS3, RGS4, RGS5, RHOA, RHOB, RHOBTB3, RHOC, RHPN2, RIC8A, RIMKLA, RIMOC1, RIMS1, RIMS2, RIOK1, RIOK3, RIT1, RLF, RLIM, RNASE1, RNASE4, RNASEH1, RND3, RNF11, RNF111, RNF121, RNF169, RNF181, RNF182, RNF19A, RNF217, RNF24, RNMT, ROCK2, ROMO1, ROR1, RP2, RPE, RPF1, RPF2, RPL26L1, RPL36A, RPL36AL, RPP40, RPS27L, RPS6KA3, RRAGA, RRAGD, RRAS2, RRM2, RRN3, RRP1B, RSPRY1, RSRC2, RSU1, RTN1, RUBCN, RUNX1, RUNX2, RUVBL1, RWDD2B, RYBP, RYK, S100A10, S100A11, S100A13, S100A16, S100A2, S100A4, S100A6, S100B, S1PR2, S1PR5, SACK1B, SAE1, SAMD12, SAMD13, SAMD4A, SAP30BP, SAT1, SBF2, SC5D, SCARA3, SCARB2, SCD, SCD5, SCFD2, SCIN, SCN1A, SCN3A, SCN3B, SCP2, SDAD1, SDHAF2, SEC14L2, SEC24A, SEC61G, SEH1L, SEL1L3, SELE, SELENOI, SEMA3A, SEMA3C, SEPTIN10, SEPTIN7, SERAC1, SERPINA1, SERPINA3, SERPINA5, SERPINB2, SERPINB6, SERPINB8, SERPINE1, SERTAD2, SERTAD4, SET, SETD9, SF3B3, SF3B6, SFN, SFR1, SFRP4, SFXN3, SGK1, SGPL1, SGTB, SH3BGRL2, SH3BGRL3, SH3BP4, SH3PXD2B, SH3RF2, SHC1, SHC4, SHISA2, SHISA5, SHISA9, SHOX2, SHROOM3, SHROOM4, SIK2, SINHCAF, SIPA1L2, SIRAL1, SIRAL2, SIRT1, SIX1, SIX4, SKAP2, SKIC8, SKIL, SLAIN2, SLC15A1, SLC15A5, SLC16A2, SLC16A9, SLC19A2, SLC1A1, SLC1A2, SLC1A3, SLC20A1, SLC25A17, SLC25A26, SLC25A32, SLC25A36, SLC26A7, SLC2A14, SLC30A10, SLC34A2, SLC35B1, SLC35D4, SLC35E1, SLC35F2, SLC35F6, SLC35G1, SLC38A1, SLC38A7, SLC39A10, SLC43A3, SLC44A5, SLC4A7, SLC5A12, SLC6A17, SLC7A1, SLC7A6, SLC9A7, SLFN11, SLIRP, SLU7, SMAD7, SMAP1, SMARCC1, SMARCD1, SMARCE1, SMC5, SMIM14, SMIM17, SMIM3, SMS, SMURF2, SNAP23, SNCA, SNIP1, SNRPB, SNRPC, SNRPD1, SNRPF, SNRPG, SNTB1, SNX19, SNX25, SNX6, SOCS2, SOCS3, SOCS6, SOX11, SOX4, SPCS3, SPDL1, SPECC1, SPHK1, SPIRE1, SPOCD1, SPRED1, SPRED3, SPRING1, SPRY1, SPRY2, SPRY4, SPSB1, SPTLC1, SRGAP1, SRGAP2, SRP19, SRP72, SRPK1, SRPX2, SRSF1, SRSF3, SSB, SSBP1, SSH1, SSH2, SSPN, SSR3, SSX2IP, ST7, ST8SIA3, ST8SIA6, STAM, STAMBP, STARD3NL, STAT3, STAU2, STC2, STEAP3, STK17B, STK38, STK38L, STMN1, STMN2, STOM, STON1, STX6, STX8, STXBP5, SULF2, SULT1C4, SUPT16H, SUPV3L1, SUSD4, SUSD5, SVIL, SYN2, SYNCRIP, SYNJ2, SYT1, SYTL2, SYTL4, SYTL5, TAC3, TAF1A, TAF9, TAGLN, TAGLN2, TAGLN3, TALDO1, TANK, TARDBP, TARS1, TAX1BP1, TBC1D19, TBC1D22B, TBC1D23, TBC1D7, TBCB, TBK1, TBXAS1, TCEAL7, TCEAL9, TCF4, TCF7, TCIM, TDG, TDO2, TEAD1, TEK, TENT4B, TERF1, TES, TET2, TEX10, TFB1M, TFB2M, TFG, TFPI2, TFRC, TGFB2, TGFB3, TGFBI, TGIF1, TGM2, THADA, THBD, THBS1, THOC3, THOC7, THSD7A, TIGAR, TIMM17A, TIMM23, TIMM8A, TIMP3, TINF2, TLL2, TM4SF1, TM4SF18, TM7SF3, TMC7, TMCC3, TMED2, TMEM126A, TMEM131L, TMEM138, TMEM144, TMEM158, TMEM165, TMEM167A, TMEM200C, TMEM40, TMEM43, TMEM45B, TMEM81, TMEM92, TMOD3, TMSB10, TMSB15B, TMSB4X, TMT1B, TMX1, TNC, TNFAIP1, TNFAIP3, TNFAIP6, TNFRSF10B, TNFRSF11B, TNFRSF12A, TNFRSF9, TNS1, TNS3, TOE1, TOMM22, TOMM5, TOR1AIP1, TOR1AIP2, TOX, TOX3, TP53BP2, TP53INP2, TPBG, TPCN1, TPH2, TPM1, TPM3, TPM4, TPMT, TPRG1, TPRKB, TRAK2, TRAM1, TRAM2, TRANK1, TRAPPC2, TRAPPC8, TREM1, TRIAP1, TRIB1, TRIM2, TRIM22, TRIM5, TRIM55, TRIO, TRIP13, TRIP4, TRMT1, TRMT10C, TRMT6, TRNT1, TRPM8, TSC22D2, TSLIG1, TSLIG2, TSLP, TSPAN14, TSPAN15, TSPAN2, TSPAN5, TSR1, TSTD2, TTC1, TTC27, TTC39C, TTC9, TTF2, TTL, TTPAL, TUBA1A, TUBA1B, TUBA1C, TUBA4A, TUBB, TUBB3, TUBB6, TUBG1, TUFT1, TULP4, TWF1, TXN, TXNDC9, TXNRD1, UAP1, UBA2, UBA6, UBASH3B, UBD, UBE2D1, UBE2E3, UBE2H, UBE2J1, UBE2N, UBE2V2, UBE2W, UBE3C, UBE4B, UBFD1, UBL3, UBP1, UBQLN1, UCHL3, UCK2, UCP2, UEVLD, UFM1, UGCG, UGDH, UGGT1, UHMK1, UHRF1, UHRF2, ULBP2, UMPS, UPP1, UPRT, UQCC1, UQCC2, URB1, UROD, USP12, USP15, USP3, USP7, USP9X, USPL1, UTP11, UTP14A, UTP15, UTP20, UTP25, UTP3, UTP4, UXS1, VAMP5, VASH2, VASP, VBP1, VCAN, VCL, VCPKMT, VGLL3, VIM, VMA21, VMP1, VPS35L, VPS37A, VPS41, VPS4B, VSNL1, VTA1, VWA5A, VXN, WARS1, WASL, WDHD1, WDR1, WDR12, WDR26, WDR3, WDR43, WDR44, WDR46, WDR47, WDR75, WDR77, WDR89, WEE1, WLS, WSB1, WSB2, WSCD1, WWC2, WWP1, WWTR1, XIRP1, XPNPEP1, XPO6, XPR1, XRCC4, XRCC5, XRCC6, XRN2, YAP1, YBX1, YBX3, YIPF1, YTHDC1, YWHAB, YWHAE, YWHAG, YWHAH, YWHAQ, YWHAZ, YY1, ZBTB10, ZBTB2, ZC3H15, ZCCHC7, ZDHHC21, ZFHX4, ZFP36, ZFP36L1, ZFP36L2, ZMAT3, ZMPSTE24, ZMYM5, ZNF195, ZNF207, ZNF215, ZNF217, ZNF267, ZNF281, ZNF286A, ZNF300, ZNF320, ZNF35, ZNF426, ZNF430, ZNF431, ZNF462, ZNF470, ZNF484, ZNF528, ZNF561, ZNF566, ZNF582, ZNF585A, ZNF597, ZNF641, ZNF649, ZNF670, ZNF695, ZNF697, ZNF699, ZNF714, ZNF738, ZNF75A, ZNF804A, ZNF850, ZNHIT6, ZNRF1, ZNRF3, ZPR1, ZSCAN16, ZSWIM6, ZWILCH, ZYG11B, ZYX

Column: 40959_2025_387_MOESM1_ESM.xlsx-Brain-IID_GENE_BRAIN; 40959_2025_387_MOESM1_ESM.xlsx-Brain-IID_GENE_BRAIN_1
Genes (57): ACAD9, ADGRG5, AIFM1, APBB1, APP, ATP13A3, ATP5MG, ATP6AP1, ATP6V0A2, ATP6V0D1, CACNA1B, CANX, CAV2, CDK2, CLN3, DBN1, ERBB2, ESR1, GOLT1B, GPR21, HSCB, HTT, IFITM3, ISLR, LAMP2, LGALS3, LGALS8, LGALS9, LRRK2, MAPK6, MAS1, MRPL58, MYEF2, P2RY6, PCM1, PDZD11, PHLDA3, PICK1, POC5, PRKACA, RAB7A, RTN1, SFXN1, SH3GLB1, SIGMAR1, SLC9D1, STOM, SYVN1, TCTN2, TCTN3, TGFBR2, TGOLN2, TMEM17, TMEM216, TPRA1, TUBA1C, YIPF3

Column: 40959_2025_387_MOESM1_ESM.xlsx-Brain-Gene_brain
Genes (1771): A2ML1, AAMP, AAR2, AARD, ABAT, ABCA4, ABCA5, ABCD2, ABCG1, ABHD14B, ABI3BP, ABRAXAS1, ABTB3, ACAD11, ACADSB, ACAT1, ACBD5, ACBD7, ACE2, ACO2, ACP2, ACSF2, ACSL6, ACSS1, ACVR1C, ACVR2A, ACYP1, ACYP2, ADAM22, ADAMTS17, ADAMTS18, ADAMTS6, ADAMTS9, ADAMTSL3, ADCK1, ADCY9, ADD3, ADGB, ADGRG2, ADGRL1, ADHFE1, ADI1, ADRA2C, AFDN, AFF1, AGA, AGAP1, AGBL2, AGBL4, AGL, AHCYL1, AIFM1, AIFM3, AIM2, AK1, AK3, AK4, AK7, AK8, AK9, AKAP13, AKAP5, AKR1A1, AKR1C8, ALDH6A1, ALDH9A1, ALDOA, ALDOC, AMER2, AMT, AMY2B, ANAPC11, ANAPC16, ANAPC5, ANGEL2, ANKEF1, ANKFY1, ANKRD44, ANO5, ANP32B, ANXA4, ANXA9, AP1G2, APH1B, APLP2, APOBEC2, APOE, APOO, APPL2, AQP1, AQP4, ARFGEF2, ARGLU1, ARHGAP11A, ARHGAP18, ARHGAP20, ARHGAP28, ARHGAP42, ARHGEF37, ARHGEF9, ARIH1, ARL13B, ARL2, ARL6IP1, ARMC1, ARMC2, ARMCX4, ARNT, ARR3, ART3, ASAH1, ASB9, ASF1A, ASH1L, ASPH, ASXL3, ATE1, ATF7IP, ATG16L1, ATM, ATP11C, ATP13A4, ATP13A5, ATP1A2, ATP1B1, ATP1B2, ATP2B2, ATP2B3, ATP2C1, ATP5F1A, ATP5F1B, ATP5MC3, ATP5MG, ATP6AP1, ATP6AP2, ATP6V0D1, ATP6V1A, ATP8A1, ATRAID, ATXN7, AUP1, AXIN2, AZI2, B3GLCT, B9D1, BBS2, BBS5, BBS9, BCHE, BCKDHA, BCL11B, BDH2, BEST4, BEX2, BKGD, BLNK, BLVRA, BLVRB, BMF, BMP2, BRCA2, BRD1, BRD10, BRME1, BRS3, BRWD1, BSG, BST2, BTBD8, BTC, BTD, BTN2A2, BTN3A1, BTN3A2, BUB1B, C11orf87, C12orf57, C12orf75, C15orf61, C1QL3, C1S, C1orf115, C20orf96, C22orf15, C22orf23, C2CD2, C2orf15, C4orf33, C6orf118, C6orf58, C7orf57, C9orf40, C9orf72, CA14, CA2, CA3, CABCOCO1, CACHD1, CACNA2D3, CACNA2D4, CACNB2, CACNB4, CADM1, CADPS2, CALM1, CALML4, CALN1, CALR, CAMK1D, CAMK2G, CAMK4, CAMLG, CAPN7, CAPRIN2, CAPSL, CARF, CARMIL1, CASQ1, CASZ1, CBLL1, CBX5, CBX7, CC2D2A, CCDC121, CCDC13, CCDC138, CCDC141, CCDC148, CCDC15, CCDC167, CCDC170, CCDC178, CCDC191, CCDC28A, CCDC28B, CCDC30, CCDC33, CCDC40, CCNL2, CCSAP, CCSER1, CD164, CDC14A, CDC14B, CDC42SE2, CDCA7, CDH23, CDH3, CDHR1, CDHR3, CDIN1, CDK14, CDK5RAP2, CDKL2, CDKN1C, CDO1, CDS1, CEP126, CEP128, CEP44, CEP95, CERKL, CFAP100, CFAP107, CFAP126, CFAP144, CFAP157, CFAP20, CFAP210, CFAP221, CFAP276, CFAP299, CFAP418, CFAP43, CFAP45, CFAP47, CFAP52, CFAP53, CFAP54, CFAP57, CFAP58, CFAP61, CFAP70, CFAP73, CFAP90, CFAP91, CFAP96, CHCHD3, CHCHD5, CHCHD7, CHIC1, CHID1, CHKA, CHMP2A, CHN2, CHRAC1, CHRNA3, CIAO2A, CIB4, CIBAR2, CIMAP3, CIMIP6, CIRBP, CISD1, CKB, CKMT1A, CLASP2, CLDN10, CLDN12, CLDN16, CLDN19, CLDN2, CLDN5, CLEC1B, CLEC2D, CLK4, CLTRN, CLUL1, CLXN, CMKLR2, CMPK2, CMTM4, CNGB1, CNMD, CNNM2, CNNM3, CNOT6L, CNPY4, CNTN3, CNTN5, COA3, COA5, COBLL1, COG4, COG6, COL10A1, COL21A1, COL4A3, COLEC12, COLQ, COPS7A, COQ10A, COQ4, COQ5, COQ7, COQ9, COX11, COX14, COX4I1, COX4I2, COX6A1, COX8A, CPA2, CPE, CPEB3, CPM, CPNE2, CPNE5, CPNE8, CPQ, CPS1, CPVL, CPXM2, CRADD, CREBRF, CREBZF, CREG1, CRHR2, CRY2, CRYL1, CSE1L, CSF2RA, CSGALNACT1, CSMD3, CST3, CSTPP1, CTBS, CTCF, CTDSPL, CTNND2, CTSC, CTSD, CTSK, CTSL, CTTN, CUL7, CUL9, CUX2, CWF19L2, CYB5D1, CYB5D2, CYB5R1, CYB5R5, CYBRD1, CYFIP1, CYFIP2, CYP27A1, CYP2C18, CYP39A1, CYP4V2, CYP7B1, CZIB, DAAM1, DAPL1, DAXX, DCAF8, DCDC2, DCN, DCUN1D2, DDOST, DDX60, DENND1A, DENND1B, DENND2C, DENND4A, DEPDC1, DEPDC7, DET1, DGAT2, DGKB, DGKE, DGKG, DGLUCY, DHRS3, DHRS7B, DIAPH1, DIRAS2, DIS3L, DKK3, DLEC1, DMAC2, DMAP1, DMKN, DMRT1, DMRT3, DMXL1, DMXL2, DNAAF1, DNAAF11, DNAAF6, DNAH11, DNAH12, DNAH3, DNAH6, DNAH7, DNAI1, DNAI7, DNAJB12, DNAJB4, DNAJB9, DNAJC19, DNALI1, DNER, DNHD1, DNMBP, DOCK3, DOCK5, DOCK8, DOCK9, DONSON, DOP1A, DPAGT1, DPF2, DPH7, DPM3, DPP4, DPY19L2, DR1, DRAM2, DRC1, DRC9, DSN1, DTNA, DYDC2, DYNC1I1, DYNLRB2, DYRK4, DZIP3, EAF2, EBF4, ECEL1, ECH1, ECHS1, ECSIT, EDA, EDF1, EEF1D, EEF2, EEF2K, EFCAB6, EFHB, EFHC1, EFHC2, EFNB3, EFR3A, EFR3B, EIF3E, EIF3F, EIF3L, EIF4B, EIF4G3, ELAPOR2, ELL3, ELOB, ELOVL4, ELOVL7, ELP6, EML6, EMP2, EMX2, ENOSF1, ENPP1, ENPP4, ENPP5, ENTPD1, EPAS1, EPB41L4B, EPHA4, EPHX1, EPHX2, EPOR, EPX, ERBB4, ERI3, ERICH2, ERMAP, ERMP1, ERP29, ESRRG, ETFA, ETFB, ETFDH, EXOC2, EXOC6, EXOSC10, EXTL2, EYA1, EYA2, EYA4, EYS, EZH1, EZR, F5, FAAH2, FABP5, FABP6, FAM107A, FAM110B, FAM111A, FAM117A, FAM13A, FAM13C, FAM161A, FAM167A, FAM180A, FAM184A, FAM216B, FAM217B, FAM227A, FAM234A, FAM47E, FAM81B, FAM89A, FAM8A1, FAM9C, FARS2, FAXDC2, FBLN1, FBP2, FBXL17, FBXO15, FBXO8, FBXO9, FBXW9, FCHO2, FCHSD2, FDX1, FDXACB1, FECH, FGD4, FGD6, FGFR2, FH, FHAD1, FHIP1A, FIS1, FLOT2, FLVCR2, FMN1, FNBP4, FNDC5, FOLR1, FOXO3, FRAS1, FREM2, FRMD3, FSTL4, FTCDNL1, FUCA1, FYB2, FZD3, FZD5, GABRA3, GABRR1, GALM, GALNT11, GALNT12, GALNT18, GALNT5, GALT, GARNL3, GAS2L3, GASK1A, GATAD2B, GBA2, GCC1, GCLC, GCLM, GDF11, GDPD1, GDPD2, GEMIN8, GET1, GGA2, GIPC2, GK, GLB1L2, GLCCI1, GLOD4, GLRB, GLS2, GLT8D2, GLYATL1, GMCL1, GMPS, GNA13, GNA14, GNB3, GNPAT, GOLGA6L9, GOLM1, GON7, GOT1, GPC3, GPC6, GPD1L, GPHN, GPI, GPLD1, GPM6A, GPR143, GPR155, GPR160, GPR171, GPR85, GPSM2, GRAMD1B, GRAMD2B, GRB14, GRHL1, GRIA2, GRIA3, GRIK1, GRN, GSTK1, GSTM2, GSTM3, GSTM4, GSTP1, GSTZ1, GTF2I, GTPBP8, GUK1, GUSB, H1-2, H4C3, HACD3, HACL2, HAS3, HDC, HEATR4, HECA, HECTD4, HELQ, HEMK2, HERC1, HERC2, HERC6, HESX1, HEXA, HEXIM1, HEXIM2, HIF3A, HIGD2A, HIP1, HIPK3, HLA-DRA, HMGN1, HMGN2, HMGN3, HNMT, HOATZ, HOOK1, HORMAD2, HPF1, HPGD, HPS4, HRH2, HS2ST1, HS6ST3, HSD17B12, HSD17B4, HSF2, HTR2C, HVCN1, HYCC1, HYDIN, ICMT, ID2, ID4, IDE, IDH1, IDH3G, IFI27L1, IFI27L2, IFI30, IFI6, IFIT1, IFRD1, IFT122, IFT172, IFT46, IGDCC3, IGFBP5, IGFBPL1, IGIP, IGSF9, IK, IL16, IL17D, IL5RA, ILK, ING2, INSR, INSYN2A, INTS10, IPO13, IQANK1, IQCK, IQUB, IRAG2, IRF6, IRS4, ISM2, ISYNA1, ITM2A, ITM2B, ITPKB, ITPR1, IVD, JAK2, JAK3, JARID2, JHY, JPH1, KANK1, KAT2A, KAT6B, KAT7, KAT8, KATNAL2, KBTBD3, KBTBD7, KCNA1, KCNA5, KCNB1, KCNE2, KCNH5, KCNIP1, KCNJ13, KCNMA1, KCNS3, KCTD6, KCTD7, KDM5D, KDR, KIAA0753, KIAA1328, KIAA1958, KIF21A, KIF23, KIF24, KIF4A, KIT, KIZ, KLHDC1, KLHDC2, KLHDC8B, KLHL15, KLHL2, KLHL24, KLHL28, KLHL3, KLHL31, KLHL32, KMT2B, KRT12, KSR1, L3MBTL1, L3MBTL3, LAMB1, LAMTOR4, LAPTM4A, LARP4B, LCORL, LDB2, LETMD1, LGALS3BP, LGMN, LIM2, LIN7A, LINGO1, LINGO2, LMAN2, LMBRD1, LMO3, LMX1A, LNPK, LPAR4, LPIN1, LPXN, LRGUK, LRIT2, LRP2BP, LRP8, LRRC18, LRRC27, LRRC28, LRRC37A3, LRRC52, LRRC57, LRRN2, LRRTM3, LRRTM4, LRSAM1, LRTOMT, LTA4H, LTBP1, LUC7L3, LY75, LYN, LYPD6B, LYRM4, LYRM7, MAGEA11, MAGED1, MAGED2, MAGEH1, MAGI3, MAK, MAN1C1, MANSC1, MAOA, MAP1A, MAP2K5, MAP2K6, MAP3K13, MAP3K19, MAP3K8, MAPK1, MARCHF6, MARK3, MARVELD2, MASP1, MASP2, MAST4, MBD5, MBOAT1, MBOAT2, MCCC1, MCEE, MCM3, MCRS1, MDH1B, MDH2, MDM4, MDP1, MED11, MED12L, MEGF10, MEGF9, MEIS1, MERTK, MESD, METTL21A, METTL25B, MFSD8, MIA2, MIF4GD, MINDY1, MISO1, MITF, MKKS, MLF1, MLLT10, MLLT3, MLST8, MLXIP, MMAB, MMS22L, MMUT, MOB1B, MON1B, MORN5, MOSPD1, MPC1, MPC2, MPHOSPH8, MPP1, MPPE1, MPV17, MPZL2, MRM2, MRPL15, MRPL43, MRPL58, MRPS18A, MRPS18B, MRPS25, MRPS6, MS4A8, MSI2, MTARC2, MTMR10, MTMR8, MTR, MTRF1L, MTSS1, MTX2, MUL1, MUSK, MVB12B, MYB, MYG1, MYO1D, MYO3A, N4BP2L1, N4BP2L2, NAA25, NAA38, NAAA, NANOS1, NANS, NAP1L2, NAP1L5, NAPB, NAPEPLD, NARS2, NBPF19, NBPF3, NCAPH, NCBP3, NCKAP5, NCOA1, NCOR1, NDNF, NDRG1, NDRG2, NDUFA13, NDUFA3, NDUFA5, NDUFA8, NDUFAF3, NDUFB5, NDUFB7, NDUFC2, NDUFS2, NDUFS6, NDUFS7, NDUFS8, NDUFV2, NEB, NEFH, NEK11, NEK2, NEK5, NEK7, NEK9, NELL2, NFIA, NFIC, NFXL1, NFYC, NHLRC2, NHLRC3, NHSL2, NIBAN1, NID2, NIM1K, NIPSNAP2, NIT1, NKAIN3, NKTR, NLGN1, NLGN3, NME9, NMNAT3, NNT, NOAZFP, NOL3, NOP53, NPC2, NPL, NPR2, NPR3, NPRL2, NPY1R, NQO1, NQO2, NR2C2, NR2F1, NR3C1, NR3C2, NR6A1, NRN1, NRSN2, NSUN7, NT5DC1, NTRK2, NUCB1, NUCB2, NUDT16, NUDT19, NUDT2, NUDT7, NUP62, NUP62CL, NWD1, NYNRIN, OARD1, OAZ2, OCA2, OCLN, ODAD2, ODF2, OGDHL, OGT, OPCML, OSBP2, OSBPL3, OTUB2, OTX2, OXR1, P2RY13, P2RY14, P4HA1, P4HTM, PABIR2, PABIR3, PACRG, PAG1, PAGR1, PAIP2B, PAK4, PAK5, PALMD, PALS1, PAMR1, PAN2, PAQR5, PARD3B, PARD6B, PARM1, PARS2, PARVB, PASK, PAXBP1, PBX1, PCBD1, PCBD2, PCBP2, PCBP4, PCNX4, PCP4, PCYOX1, PCYT1B, PDE2A, PDE4DIP, PDE6B, PDE8A, PDIK1L, PDK4, PDPR, PDSS2, PDZD2, PDZRN4, PECR, PER3, PEX1, PEX11A, PEX12, PFDN5, PFKM, PFN2, PFN4, PGCKA1, PGM5, PHKA1, PHKB, PHPT1, PHTF1, PHYHD1, PHYHIPL, PI4K2B, PIERCE1, PIERCE2, PIGP, PIGT, PIH1D1, PIK3AP1, PIK3C3, PIR, PITPNM3, PIWIL2, PJVK, PLA2G1B, PLA2G4A, PLAG1, PLAGL1, PLAGL2, PLBD1, PLCH1, PLCL1, PLD1, PLD3, PLD5, PLEKHA6, PLEKHB2, PLEKHF2, PLEKHM3, PLIN1, PLOD1, PLPP3, PLPPR5, PLTP, PM20D2, PMEL, PNISR, PNKD, PNMA8A, PNN, POLR2L, POLR3E, PON2, POPDC3, PPARA, PPARGC1A, PPDPFL, PPFIA4, PPIF, PPIL6, PPM1H, PPM1K, PPP1CC, PPP1R1B, PPP1R3E, PPP1R7, PPP2R1A, PPP2R5A, PPP3CC, PPP4R4, PRCP, PRDM11, PRDM16, PRDX2, PRDX4, PRDX5, PRELID2, PRICKLE1, PRIMPOL, PRKCQ, PRMT2, PRND, PRNP, PROM1, PROS1, PRPF38A, PRPSAP1, PRR14L, PRR16, PRRG4, PRSS37, PRTFDC1, PRTG, PSAP, PSMB10, PTCH1, PTER, PTGDS, PTGR3, PTGS1, PTPA, PTPN18, PTPN3, PTPN4, PTPRC, PTPRD, PTPRJ, PTPRK, PTPRM, PTPRN2, PTRHD1, PUM2, PURA, PUS10, PVALB, PWWP2A, PXK, QSER1, RAB11FIP1, RAB11FIP2, RAB28, RAB36, RAB37, RAB3IP, RAB41, RAB4A, RAB8B, RABGAP1L, RABL2A, RAD1, RAD51B, RALGAPA2, RALGPS1, RANBP3L, RAPGEF5, RASL11B, RASSF4, RASSF5, RAVER2, RBM39, RBM43, RBM47, RBM5, RC3H1, RCBTB2, RDM1, REEP1, REPS2, RETREG1, RETSAT, RFPL2, RGL2, RGS22, RGS7BP, RGS9BP, RHBDD2, RHOG, RIBC2, RIDA, RIMKLB, RIOX2, RND2, RNF13, RNF144A, RNF157, RNF167, RNF207, RNLS, RNPC3, ROPN1L, ROR2, RORA, RPA2, RPA4, RPGR, RPL13A, RPL15, RPL18A, RPL22, RPL29, RPL3, RPL31, RPLP1, RPN1, RPS13, RPS14, RPS2, RPS27, RPS4X, RPS9, RPUSD4, RRAGB, RRP9, RSAD2, RSBN1L, RSPH1, RSPH3, RSPH4A, RSRP1, RTN3, RTN4, RUFY1, RXRG, S1PR1, SAMD8, SAMHD1, SAMM50, SASH1, SASS6, SATB1, SATB2, SAXO4, SAXO6, SCAI, SCAND1, SCAPER, SCG5, SCML1, SCN11A, SCN4B, SCN5A, SCN8A, SCPEP1, SDCCAG8, SDHA, SDHAF3, SDHB, SDHD, SDK2, SEC13, SEC14L5, SEC24B, SEC31B, SEC63, SELENBP1, SELENON, SELENOP, SELENOW, SEMA4G, SEMA6D, SEPTIN10, SERF2, SERINC5, SERPINB1, SERPIND1, SERPINF1, SERPING1, SERPINI1, SERTM1, SESN3, SETDB2, SFMBT2, SFRP5, SFT2D3, SFXN4, SGMS1, SGPP2, SH2D4A, SH3BGR, SH3YL1, SHANK2, SHC3, SHISAL1, SIAE, SIRT2, SIRT5, SKA1, SKIDA1, SKP2, SLA, SLC10A7, SLC12A8, SLC13A3, SLC13A4, SLC15A2, SLC15A4, SLC16A12, SLC17A8, SLC18B1, SLC20A2, SLC22A17, SLC22A5, SLC22A8, SLC23A2, SLC24A1, SLC24A2, SLC24A3, SLC24A4, SLC25A12, SLC25A27, SLC25A37, SLC25A38, SLC25A40, SLC25A6, SLC26A3, SLC26A5, SLC29A3, SLC2A11, SLC2A12, SLC2A13, SLC31A1, SLC35A3, SLC35A4, SLC35B4, SLC35F5, SLC38A3, SLC39A11, SLC39A12, SLC40A1, SLC41A1, SLC44A1, SLC46A3, SLC4A10, SLC4A4, SLC4A5, SLC5A3, SLC5A5, SLC5A6, SLC60A1, SLC71A1, SLC7A8, SLC9D1, SLCO3A1, SLIT3, SLITRK5, SLITRK6, SMAD3, SMAD9, SMARCA1, SMARCA2, SMARCD3, SMDT1, SMPDL3A, SNAPC5, SNCAIP, SND1, SNED1, SNRNP200, SNTA1, SNTG1, SNTN, SNX2, SNX29, SNX3, SNX30, SNX31, SOCS5, SOD1, SORL1, SOS1, SOSTDC1, SOX12, SOX5, SOX6, SPACA9, SPAG16, SPAG17, SPAG4, SPAG6, SPAG8, SPATA18, SPATA20, SPATA6L, SPATA7, SPEF2, SPIDR, SPOCK1, SPPL2A, SPTBN1, SPTLC3, SPZ1, SRD5A2, SRGAP3, SRSF5, SSBP2, SSNA1, SSR4, SSTR2, ST13, ST18, ST3GAL1, ST3GAL5, ST6GALNAC5, STARD13, STARD4, STC1, STEAP1B, STEAP2, STIM1, STK36, STOML3, STOX1, STOX2, STPG1, STRA6, STRC, STX16, SUCLG1, SUCLG2, SUGP2, SUMF2, SUMO3, SUOX, SVIP, SVOPL, SWI5, SYBU, SYDE2, SYNJ1, SYPL1, SYS1, SYTL3, TAB3, TACR3, TAF1D, TAF4B, TAFA1, TAGAP, TANC2, TAOK3, TARBP1, TARS2, TBC1D1, TBC1D30, TBC1D31, TBC1D32, TBCD, TBL1X, TC2N, TCAIM, TCEA3, TCEAL1, TCN2, TCTN1, TCTN2, TCTN3, TDRD3, TDRD6, TDRD7, TDRD9, TDRP, TECR, TEKT1, TEKT2, TENM4, TESMIN, TEX15, TEX2, TEX264, TFCP2L1, TFIP11, TGFBR3, THAP3, THAP9, THG1L, THRA, THRB, THUMPD2, TIAL1, TIGD4, TIMM10B, TIMM17B, TLCD2, TLE4, TLE5, TLK1, TLR4, TM2D1, TM9SF2, TMC5, TMED5, TMED8, TMEM106B, TMEM106C, TMEM107, TMEM116, TMEM120A, TMEM123, TMEM132C, TMEM14A, TMEM163, TMEM170A, TMEM179B, TMEM183A, TMEM185A, TMEM218, TMEM219, TMEM231, TMEM232, TMEM245, TMEM254, TMEM26, TMEM263, TMEM38A, TMEM50B, TMEM59, TMEM68, TMEM69, TMEM72, TMEM86A, TMEM8B, TMEM9, TMEM94, TMT1A, TMUB2, TNFAIP8, TNFSF10, TNKS2, TNRC18, TNRC6B, TOB1, TOB2, TOMM7, TOP2A, TPD52, TPD52L2, TPP1, TPPP3, TRAF5, TRAPPC11, TRAPPC9, TREX1, TRIL, TRIM32, TRMT112, TRMT9B, TRO, TRPM1, TRPM3, TRPM7, TRPV4, TSEN2, TSHZ1, TSNAXIP1, TSPAN11, TSPAN7, TTC14, TTC21A, TTC23L, TTC31, TTC5, TTLL4, TTLL7, TTLL9, TTN, TTR, TUBB4B, TUBD1, TUBE1, TUBGCP3, TXLNA, TXN2, TXNDC16, TYRP1, UBA5, UBE2G2, UBE2Q2, UBN2, UBR7, UBXN1, UBXN10, UBXN11, UCKL1, UGT2A1, UNC119, UNC5A, UPP2, UQCR11, UQCRB, UQCRC1, UQCRC2, UQCRH, UQCRHL, URI1, USH2A, USP11, USP2, USP30, USP39, USP46, USP49, UVRAG, VANGL1, VAT1L, VCAM1, VEGFA, VEPH1, VPS13D, VPS28, VPS36, VPS51, VRK3, VSTM4, VWA3A, VWA8, WDFY2, WDPCP, WDR17, WDR49, WDR54, WDR7, WDR91, WDR93, WFIKKN2, WHAMM, WHRN, WIF1, WNT5A, WNT5B, WRAP53, WSB1, WSCD2, WWC1, XK, XYLT1, XYLT2, ZBBX, ZBED8, ZBTB25, ZBTB26, ZDBF2, ZFAND5, ZFP14, ZFP2, ZFYVE16, ZFYVE28, ZGRF1, ZHX1, ZIC4, ZMAT1, ZMYND10, ZMYND8, ZNF10, ZNF141, ZNF226, ZNF248, ZNF25, ZNF280D, ZNF302, ZNF32, ZNF331, ZNF33B, ZNF345, ZNF396, ZNF404, ZNF417, ZNF429, ZNF440, ZNF445, ZNF449, ZNF471, ZNF473, ZNF474, ZNF483, ZNF491, ZNF529, ZNF540, ZNF550, ZNF573, ZNF595, ZNF606, ZNF652, ZNF675, ZNF684, ZNF75D, ZNF852, ZNF862, ZNF875, ZSCAN31, ZSWIM5
